Paper: PMC11804271
Gene lists read by software from the paper's tables and supplementary files (Rummagene). Names were converted to human gene symbols, whatever the organism studied; row order is not kept.

Column: nihms-2041368.nxml-Table_1-APC
Genes (25): CD48 CD80 FGL1 CD86 CDH1 CD58 SLAMF1 CEACAM1 TIMD4 CDH2 PVR BTNL2 SEMA4A CD274 TNFSF14 TNFSF18 ICOSLG SIRPA TNFSF4 NCR3 TNFSF9 CD24 CD70 HHLA2 CD40

Column: nihms-2041368.nxml-Table_1-T-cell
Genes (23): CD2 CD47 TNFRSF4 HAVCR1 CD40LG CD244 KLRG1 SLAMF1 CD27 KIR3DL3 CTLA4 CD226 LAG3 ICOS PDCD1 CD28 SIGLEC10 TNFRSF9 NCR3LG1 TNFRSF18 HAVCR2 TNFRSF14 LILRB2

Column: nihms-2041368.nxml-Table_1-APC_1
Genes (20): NECTIN3 NECTIN1 HLA-G SEMA4A ITGA2 TNFRSF14 CD47 ST8SIA1 LGALS3 TNFSF15 PVR IGSF11 LGALS9 HMGB1 MUC16 PDCD1LG2 VSIR TNFSF8 NECTIN2 LILRB4

Column: nihms-2041368.nxml-Table_1-T-cell_1
Genes (23): CD160 LILRB1 TIGIT HAVCR2 SIGLEC15 SIRPG KIR2DL4 CD276 SELPLG SIGLEC9 PDCD1 VTCN1 PVRIG CD96 VSIR KLRC1 ITGA2 TNFRSF25 LAG3 TNFRSF8 BTLA SIGLEC7 LAIR1

Column: nihms-2041368.nxml-Table_2-ICP_Molecules
Genes (8): LAG3 TNFRSF18 CD47 SIRPA CD70 CD27 CD40 TIGIT
